Gene lists read by software from the paper's tables and supplementary files (Rummagene). Names were converted to human gene symbols, whatever the organism studied; row order is not kept.

Genes (8): PECAM1 CXCL12 AQP1 IGF1 CD93 CRISPLD2 CAV1 FBLN1
Column: 42003_2025_9479_MOESM1_ESM.pdf-1-PDGFRB_Firoblast

Genes (11): IL2RG CD3E PTPRC NCOR2 IL7R GPR183 CD8A KDR MMRN2 CD4 S100A4
Column: 42003_2025_9479_MOESM1_ESM.pdf-2-Unnamed_2

Genes (11): CLEC4C CSF1R PARP15 CD163 WDFY4 SPIB C1QA BANK1 LZTFL1 NIBAN3 MS4A1
Column: 42003_2025_9479_MOESM1_ESM.pdf-2-LY75

Paper: PMC12891734
